Paper: PMC5702449 (part 2 of 2)
Gene lists read by software from the paper's tables and supplementary files (Rummagene). Names were converted to human gene symbols, whatever the organism studied; row order is not kept.

Column: Table3.XLS-mRNA_96hvs0h-Symbol
Caption: Differentially expressed messenger RNAs  Click here for additional data file
Genes (1796): ZBED6 CAMLG TBC1D26 CHEK1 CREB5 NR1D2 ZGRF1 PELI3 H3C2 SMAD6 FSIP2 ARMC5 ELAC1 ZNF805 H2AC18 IMPG2 DAND5 MMP21 RNASE4 CYP39A1 LMCD1 H2AC6 BRICD5 PABPC1L DRICH1 PKD1L1 SLC38A7 VWCE H4C15 DNAH2 ELL2 PRSS8 LOC102724474 PLAU CAPN12 ACTRT3 PMFBP1 CD59 ZNF816-ZNF321P MEX3B LRGUK SCARA5 KCNH4 ZDHHC14 H4C14 TEDC1 UTP20 PPP1R18 CHST4 MYH6 H2AC11 GPRIN3 RHEBL1 MORF4L2 MSRB1 IL21R PPEF1 CYB5D2 KLF6 C3orf52 GPR85 CHML ADPRM FMN1 ZUP1 LIF SPRED2 ALDH4A1 POLR3B SLC27A4 PDK2 FRAT1 TAPT1 ACE ZNF680 LRRC69 B3GALT1 PAGE2B KCND3 GPAT3 CSRP2 P2RY2 GEM PRODH SCO2 C7orf25 ZNF789 DSCAML1 DET1 TICAM2 DENND1C NRAP PPP1R15B PPP1R15A TNFSF4 PRR22 FEM1C CACNG8 HNRNPM B3GAT2 RRP9 CCDC51 OR6A2 LOC400499 ZNF506 NDRG1 TCHH SYK SAMD9 MUC6 TKTL1 ZFP36 FRMD3 AHR HES1 RPS18 B3GAT1 NKPD1 CFP CC2D1B COL12A1 AP3B2 SARM1 TMEM234 UROS CRTAC1 SACK1H WDR73 AGBL4 CALU S1PR3 PLGLB1 ATG9B PEX10 NHLH1 RNF138 HYAL3 BRAT1 INHBE TMEM154 FAABTP MSL2 SLC7A9 STARD4 PERP ZNF606 EIF4A2 DSE SFXN2 BSPRY MOCS3 SDSL ZFP36L1 KLKB1 FAM174A TYW2 UBXN11 BHLHE41 ATP6V0D2 CCDC89 NHSL1 SGK1 RNF31 COMMD6 MACF1 PLAC8L1 FGD3 GOLGA8K ST8SIA5 NOAZFP TMEM139 ANGPT1 ZNF688 RHOC HBP1 KLF7 SCAND3 CCDC175 RNF207 FILIP1L ACAN POLR2L ENHO GCDH BCL6 POFUT2 REEP4 GDAP1L1 RHBDF2 LBX2 LYZ TRNP1 ZNF670 CACNG4 TCL1B H2AC12 HLA-DRA DBNDD2 ABRACL NAPRT SLC6A9 BMP2 EFCAB8 HMCN1 NMRAL1 FZD8 MSMO1 PIM1 MAPK10 RBM44 TP53I3 RECQL5 BPIFB1 OSER1 CYP26A1 CATSPER3 TAF1D C9orf72 CAB39L SEC24D ABI3BP GABRQ REL FERRY3 SPDYE18 BASP1 CGA IRS4 SCNN1A PSD4 PCK2 PSTK APOBEC3B GSDMB RSRC2 ROPN1L FZD9 RIPOR2 PRMT6 SCUBE2 LRRC8D SLC2A3 ABCB8 SPDL1 TAFA2 ROGDI DNAH6 ZNF41 NGFR PDGFRA PLPP5 H1-3 AK8 PTPRH PLXDC1 MYH7 DUSP8 IRF6 PACRG AURKC PIGR SGMS2 TMT1B REM2 ALX4 PAGE2 FOXG1 PER1 TSLP ESPNL KLHL24 SERTAD4 CCN2 SQLE WDR81 TC2N PIK3IP1 ZBTB9 H2BC12 CIMAP1D H2BC18 PPP1R42 RBKS TPH1 PRSS27 SLC23A3 SLC43A3 H2AC4 TMSB15A CXCL8 ZNF510 MVP CRYBB3 KRT17 CD55 PSPH TRUB2 SH2D3C SLC5A1 VAX2 THNSL1 PAQR4 XKR5 FOXL2NB SULT4A1 TMIE ZBTB41 IL15 IGH PIGQ ATOH8 CIMIP2B HMGN3 UGT3A2 FBXL6 GDPGP1 RFPL4A PLEKHG4 FLAD1 ADAM8 MTUS2 DUSP19 MUC5AC JAKMIP2 MMACHC RBPJ ZMAT3 PDE8B SEPTIN1 RMDN2 H2BC5 ZSWIM5 PRRT2 POLR3H ERV3-1 INTS9 ITIH6 IL18 MST1R TRAK2 ITGB4 SLCO6A1 MT-ATP8 MND1 DOK3 JUND LOC105369669 SPPL2B ALPK2 RTN1 ZNF24 ZNF492 CDKN1A DNAJB9 PLGLB2 H4C3 KCNB2 STOML1 PGA5 IGFLR1 TRIB3 ZNF420 HHIPL2 GLS2 METAP1D DRC3 ZCWPW1 DLK2 PHF1 HPS6 UPP1 RPL21 PROCR TRIM5 ASL PANK1 PBLD PIWIL2 GKN2 ZBTB16 ZNF497 SLC12A9 ZNF287 CLIC5 GOLT1B FBXW12 MRPL32 CYSRT1 RPL41 CHST14 MSTN HOXB2 FAM171B EHHADH GPT2 RPL12 IL6R KCNK1 CD24 OPTN C7 TSPAN10 PALMD NR4A3 PUS1 FOXQ1 HOXA7 CMC2 TSACC BTG1 PAK6 MYBBP1A MMP10 CDHR3 PGC VILL AKAP17A IPO13 TMOD4 CCDC102B C12orf57 ST8SIA6 BTBD3 SH3RF2 ANK2 ZNF227 UGCG TEKTIP1 ZNF684 PDGFB PTX3 STKLD1 BICDL1 MED10 KCNAB3 BMP10 CNN3 CYP2U1 NPFFR2 COL6A5 CHAC1 TAMALIN ZFP2 CD8A GAS2L3 PHLDA1 H2BC17 H2BC11 PAFAH2 HSD17B13 ARL5B ZBTB12 TMEM229A CFAP206 HLF RPS23 RIBC2 KLHL41 SLC61A1 POLR3D ZNF367 CDH3 CHRNE TMEM150A NANOS3 CLEC4A PGP KIT SLC17A7 CC2D2B CYSTM1 SLC5A3 HAL ZC3H4 FAM221A SOX4 VPS33A FAM50B OVOL3 SULT2B1 GATD3 BCKDK TRERF1 FBXL17 TLX2 SYCP2 SAMD11 GYS1 FNDC1 FASTK NDUFAF1 C10orf67 CRY1 RORA SCN11A CNN1 EMP1 LGR6 HJURP C2orf81 AJUBA GHRL SLITRK6 NUTM2A NPIPB3 TSC22D2 PTK2B CCNB1IP1 PTRH1 ECM1 LIPG FUT5 HSD3B7 DNAAF19 SLC9A1 BIRC3 SRL SPATA25 ARF4 NECTIN4 VIM CALY KCNMA1 MSC KPNA7 SH2D4A MARVELD3 SIGLEC1 EPM2AIP1 ZNF512B TNXB TMEM145 IFI27L2 MAMDC4 GSC ANKRD20A1 FUT9 PXDNL IL20RB KLHL4 NEURL2 FAM86B2 DCT LRTOMT TREX2 ZBTB45 CHST1 KCNS3 ADCK5 BRCA2 DACH1 PEA15 ARPC4 PRRC1 PPM1M SH2D6 MSANTD1 TYSND1 PURG AMMECR1 TMEM68 ARF1 AP3S1 ARC FAM76B CLEC18B ZNF37A COMP VAC14 HFM1 SWSAP1 ATXN7L1 FHIP2A TMLHE SLC10A5 ZNF181 BTN2A2 HNRNPDL MTHFS LTC4S SNTB1 H3C4 ALG8 CYP4V2 ZFP41 OR8A1 FBXL22 EFCAB6 DUSP4 COL4A3 PGA4 PTGS1 TMEM263 RABGGTB PHF24 TECPR2 LGR5 SLC33A2 SIX3 NEB H2AC15 GEMIN4 CABLES2 SEMA6B TIPARP PKD1L2 NRN1 RPP25 WDR26 LOC105371932 ID3 C1GALT1 PDK4 SLC25A10 SYNGR3 ATP4A JUN CALCRL MPHOSPH8 PKD2L2 ACOT1 IFRD1 ETV4 PI15 ZNF654 ARMH1 CD68 CENPB RGS5 ZSCAN30 FOXL1 KSR2 BRD2 TTLL11 DISP2 NMRK2 GOLGA6C PIEZO1 TMEM178A WDR25 TENT5C TPGS1 DNAJB13 CLVS2 CDR2 RFPL2 ATPSCKMT RDH5 PIF1 RAB36 RETREG1 CFAP70 P4HTM H4C2 ZNF480 PTCD2 ANKRD24 PEX12 ZNF92 C1orf74 MRM1 ARHGEF17 HYAL1 CATSPERQ USP27X IDNK UFSP1 PMAIP1 MEGF8 SRRM1 H2BC13 NR4A2 LIPT2 CCDC116 ZNHIT2 TRAF6 SLC25A2 CCNL1 H2AC19 USP50 SRR RAB5A H1-4 SPNS1 TIGD6 HCFC2 GKAP1 TAS2R9 ACKR2 ATP6V0A4 PDLIM3 NEK10 CT45A5 UNC5C AZIN2 PSAT1 RPUSD1 LAMC2 QRICH2 TLCD4 NTAN1 CAPN3 H2AC16 TGFBI DEPP1 DDTL GGACT VPS18 PEX11G LAMB3 CDC37L1 PGA3 ZNF747 TNFRSF6B C6orf52 ALG14 TIPE3 CARD9 FARS2 NDUFB4 SYP ANKRD63 RSPO2 DHX37 PCDHGA11 SCGB2B2 KLHL3 NEK8 BORCS8 JDP2 HLA-E ACY1 ENOSF1 ZBED3 FAM174B NDOR1 ZNF611 SGTB ZNF546 H3C12 ARHGEF39 PCDH15 TAGLN2 BNIP1 GKN1 ALG1 SOX21 BEX5 EIF1B H3C15 KLRG2 IGIP PRIMPOL GJA3 KCNG1 SLC22A1 ZC3H11A HLA-DRB5 CREG2 PRDM11 KCNB1 SIX5 EFNA2 RRS1 DNASE1L2 TSNAXIP1 GNRH2 PRKACB CITED1 SNAP25 SLC38A5 CCDC78 FAXDC2 NPC1L1 ZFP37 ZNF117 METTL9 GPRASP1 DRAM2 H2AC17 TMEM171 ANKMY1 POLN KDM4D PRKAB2 PAMR1 CHIC1 ZNF771 PALM3 RPS25 MYL5 TOMM20 MMEL1 TXLNB TMEM177 GABARAPL1 TFPI ITIH4 RAMP1 ZNF678 SLC35A4 ANGPTL1 TRPV3 LARP6 MYLIP TSTD1 MCOLN1 LMAN1 AP1S3 IFT20 DPH2 OXTR CSRNP1 IFITM1 PPP1R13L SH2B3 TCTA TOMM7 ASF1B CDK5 RPS27 SIX4 SCN2A C11orf65 H1-2 C1QTNF3 FRK H2AC25 TTPAL CKS1B TAS2R14 STBD1 FAM222A C10orf62 TMEM132B CLMB GPR3 RPL26 KATNAL2 BMPER PC ARL1 GPR35 AP5S1 NIPA1 ZNF804A PLEKHF2 POU5F2 GPAA1 FOXP3 DUSP5 CYBC1 TST RPS13 ZNF329 LNP1 BST2 OTUD3 H3C1 NAALADL1 THEM6 EIF2AK3 ZNF554 ZNF629 NELL1 SLFNL1 SMUG1 AQP4 NUF2 CX3CL1 CPT2 ANXA2 SUMO4 IL10RA TRIB1 PGM2L1 CLU PABPC4L CLHC1 JMJD4 RAB3C CELF6 ODAD4 ZAP70 PARM1 RPL31 STAG1 RCAN2 DCHS2 SESN3 SLC12A4 MT2A LBH SUSD4 ARID3C POP1 NDRG4 TAS2R10 ZNF347 RWDD2B SLC9A2 NFKBIZ ZBTB43 FBXL13 FGFR1OP2 COPB1 ZNF467 MARCKSL1 NUFIP2 CFAP251 DHX34 LYSMD3 FOXRED2 PRR36 PTHLH DLX3 EMSY FLVCR2 KLF5 SLC30A1 RPL9 SRPX2 MTMR11 RHOB RAB18 TRIM34 ERAP2 MYBPC1 XXYLT1 PARS2 SLC35C1 CELF4 H4C8 SPOCK2 CLIC2 APLN FAM133A PFKFB1 MAP1LC3B2 COQ4 GOPC LOC105369889 WARS1 ELMO3 NACA TXNRD3 SAMD15 RPS17 CLK1 SYT11 TMBIM1 CCDC184 SLC7A11 LCAT RNF152 NUDT18 C6orf141 POLR1A SESN2 ZSCAN5A ETFBKMT KLF4 CLBA1 FAM184B LOC100653133 ENO2 TMEM175 MTCL3 SHOX2 RTL5 CHORDC1 H2AC21 INS-IGF2 SLC25A18 LBHD1 RNF225 PSEN2 EEF1A2 CCNB3 C4orf36 EIF4EBP3 C1QTNF12 RGS17 ITGA10 ZNF585A BCDIN3D RIPK2 ZBTB21 ANKK1 DACH2 ADAMTS16 GPR52 FBXO43 KIAA0408 PTAR1 CTSE INHBA F8A1 FST CYP2D6 ACSM3 CAPRIN2 WIPI1 SEPHS2 TRPA1 ATP6V1E2 FAAP100 WASHC5 CCDC126 FOXD4 SUMF1 HSF2 CDKN1C LRRC63 TRIM66 TSPAN11 HOGA1 TRPC5OS CCDC17 ATP1B1 ZBTB5 ZNF571 UHMK1 GDNF CELF5 SPRY4 IGFBP7 LGI4 LRRC45 C2orf69 GPR63 ADCK1 NRG4 MBLAC2 CCDC50 PILRA MDH1B TTN KCNMB3 HDIP1 PRKRA MSANTD2 GLB1L PROX1 PPP1R10 TMED3 ZCCHC14 C10orf71 C3 PHC3 RAPSN ATF3 TAF1L PDP1 B4GALT7 PNISR KCTD7 CCDC73 MINDY3 RPS11 CFAP141 RYR1 TEX264 PDE3B RPL35 GPRC5A MECOM KCNC1 CRYAB WHAMM TNIP3 ZNF837 PCDHGC3 NCOA5 DHFR2 TMOD1 DEPDC7 CALHM6 ZMAT1 PAK3 RRAS TBC1D3G ZBTB10 LRRN2 TRIM7 DNAJC25 RSPO4 FAM194C FEM1B L1CAM DEMA1 MT-ATP6 ABCD2 GPR75 TRMT9B COPZ2 KLHL15 TJP3 COX6B2 SETMAR EIF2A HDHD3 KRCC1 F11R SYTL3 DDX28 TNFAIP3 RASA4B ESR2 GJA5 N4BP3 CCNG1 VGLL2 FREM1 ZGLP1 FANCF IFT88 CFB SLC38A10 FGF21 CALCB UCP2 SNAI1 FAAP24 NCALD OR2D2 DBNL ALDH16A1 CFAP45 C11orf96 SLC1A4 SEC13 ELP6 CPEB2 PRG2 ANKRD1 GRK7 ZNF555 RBM11 MORN1 C9orf153 B9D1 SLC22A13 IQCN FCGR2A ZNF691 CACNB4 KLF15 GDAP1 ASGR1 RUNX1T1 TRIM45 FMO4 HGH1 PEPD RPS27A MRO GTF2H3 DPYSL4 MMP14 HOMEZ ATP6V0D1 DACT3 SNRPA1 ABCA10 CX3CR1 CABLES1 SLC43A2 PRKAR1B NFIL3 MAP1LC3C ALDH1B1 PGM3 ZNF543 CFD RNF169 ENPEP STK17B SCN5A ANKRD11 FSD1L RPL39 TMEM81 FBXO10 KIAA0825 H3C14 RPRML FGF17 RANBP3L DUSP10 TCIM ARHGAP20 NIPAL4 PFAS SAT1 KCNH2 DYNC2I2 DNAAF5 HAVCR2 AKAP6 STS C1orf159 GRIK4 IGK TELO2 CTNNAL1 FRZB H3C13 H1-6 TMEM167A PRICKLE2 FAM81A H4C4 LIPF RUNX2 PRPF39 NAGPA ZNF658 SORBS2 LCA5 TVP23B BET1 SEMA3C RTN4IP1 JCHAIN ARHGAP30 LRRC70 FKBP14 PCNP TENT5A SNED1 CD44 PTPN12 SLC7A5 SOSTDC1 BTG3 LRRC75A RGS2 WDR18 YPEL4 TMEM225B YIPF2 MEOX1 TSSK3 CENPQ H2AC8 ZNF500 ERRFI1 YPEL3 HACE1 MT1X ELSPBP1 LRRIQ3 SLC25A13 WFDC2 CTNS CREBRF ZNF14 RABL2A ZMYND10 WDR31 ITPRID2 BEND3 RAB12 ABCG1 EEFSEC RSPH4A RAB38 LPXN EGR1 COLEC11 ANXA3 AKR7A3 H2AC14 ARMC7 PTCHD4 LURAP1L KRTAP19-1 CHTF8 PDE7B ADGRG2 ADAM20 ZEB2 DNAH17 CD74 EGR3 ZNF572 TRIM38 PRIMA1 JAKMIP1 RPUSD2 HOXB13 GADD45B KIF6 PLK2 DCUN1D3 H2AC20 C6orf163 SRD5A3 JAK3 ASB12 THTPA ARHGAP19 SCN2B YPEL5 PTGS2 TMEM167B ARMCX2 CYP4F3 TMEM79 AKAP3 SENP8 NPAS3 RASA4 UBAP1L FOXRED1 LSMEM1 TSPAN19 ADAT1 IGSF9 PCF11 C8orf48 ARSA CATSPERE MYLK4 SPIB POLR1G KCNA6 GJC2 UNC5B SMIM24 PCK1 RGS10 TTC34 FRMD1 MAGI2 TMED7-TICAM2 H3C10 DUSP1 EDIL3 ZNF695 COL28A1 MT-CYB LCMT2 CFAP46 RBM45 ACCS ACTA1 ACBD3 TFF1 PCYT2 IGFN1 TAL2 GALNT3 AOC3 RGS7 NPPA RDH16 KLLN P2RX6 FERMT3 INSC SH3GL2 CYBRD1 TMEM265 ACTC1 IGSF10 DLG4 CASS4 TMF1 ZNF19 RRH PYCR3 SSUH2 SLC16A13 PTAFR RPS15A SDCBP2 RNASE1 CIRSR ZNF439 NPNT KRT75 ARMCX4 ZNF273 CYP26C1 SLC43A1 COMMD4 AIP TOGARAM2 ADAMTS1 TMPRSS13 ZNF599 OSGIN1 HECA P2RX5 SAXO2 UFM1 SMCO2 RPTOR IER3 IPO4 FCSK TMCO6 GABRG2 EPDR1 H2AC13 ATP6V1B1 PTPRO APOE ARFGEF3 OR7D2 ANKRD31 PAOX ULK4 CXorf38 OR2AG2 TRPV2 MEI1 ZNF567 MSANTD3 TLCD1 INPP5D IFT70A FN3K YPEL2 TNFRSF12A PXMP2 NPM2 MISP CSKMT MAFF H4C12 METTL27 NXPH3 DNASE1L1 NACAD PPP3CC NAP1L2 TAS2R13 CHRNA10 CUX2 ARHGAP27 DCTN6 CNBP DYRK2 INTS5 CT55 PPP3CA NPPC BRCC3 MAP1A TCTN1 SGCE CALHM5 TMSB4X MIOX ZNF517 B3GNT4 ATG10 CRB1 TEX15 KCNC3 EMX2 H2AC7 GAD1 ZCCHC2 ABCA1 TRPM3 RAD51AP1 EPHA10 GPD1 EFEMP1 ABHD11 COLQ SLC9A8 RPL30 LOC102725191 ARHGAP31 ZNF594 IDI1 NUCB2 PCBD2 BRSK1 AKR1B10 GAB2 THSD7A MAP6 FAM174C AFAP1L2 SKIDA1 OTUD1 MAB21L1 CLDN18 AMIGO3 ATP1B2 EID3 AMOT TNFRSF9 ISG20 TRABD2B C3orf38 EPPK1 ATP13A2 SPRY2 LHX1 TOR4A NUDT6 GADD45A PPARGC1A RPS29 KRT8 AMER2 ANPEP ARGLU1 MXD1 SLC24A1 LRRC24 NPFF ZBTB48 GOLGA2 MPP4 SLC25A45 NLRX1 ASPRV1 GAN AGR2 PM20D1 MAPK8IP2 RPL17-C18orf32 BSN FGF9 RBFOX3 CCDC157 D2HGDH MAP2K6 SLC2A11 LAT CLCN7 CYB561A3 CFAP54 TEF TTC12 PRKAA2 LRRC27 LOC105373071 PPP1R1C FUT3 RBM15B ZNF449 PLAG1 NEK11 ZNF213 BEST1 MC1R KLHDC7B WDR93 ANLN H4C1 LRRC17 TIGD5 MRM2 C17orf107 DUS3L CFAP44 FAM131B DND1 PLPP7 RPRM DNAI7 FZD2 SAMD13 ANAPC2 ZNF396 TMEM121 MASTL APPBP2 IER5 CTDSP1 TRAF3IP2 MYL1 FKRP C18orf32 TMEM31 AVIL IKBKE MTRES1 NEDD9 MT-ND6 CFL2 DDIT4 SLA2 AGA IGF2 PNRC1 MYH1 LOC102723750 LRP12 FAM86B1 TMEM80 BTN1A1 TLE2 PTGFR PPCDC RABL2B FIGNL2 PRR4 NAA40 TMEM179 BHLHE40 NEU4 SLC16A9 MAP4K1 SCAMP5 LIAT1 TXNIP HSPB8 FHL2 ZNF860 HSPBP1 TBXAS1 RAB40AL DHRS9 DNAH7 MYLK2 RBM18 ZNF783 ACP2 GPATCH4 ELK4 CA2 SPRYD4 RASSF1 TERT GABPB2 SZT2 ARFGAP3 MYH2 CKS2 GCNT4 ZNF319 SLC19A2 AHNAK2 TTK IL31RA THEM4 PHF21B PSKH1 CCN1 HBEGF THAP9 QTRT1 CPA4 KCNV1 ZNF800 ZNF143 STX3 ZNF596 AMOTL2 PNPLA7 TMEM59L PIH1D2 BAIAP2L2 CDHR4 ZNF425 MYH4 PARP2 TEX22 NR4A1 TMEM106A ESX1 SLITRK3 RNF170 CCER2 TANGO2 ZCWPW2 BATF2 HMGCS1 F8 MZT1 FUS TENM4 TSSK6 P2RY1 PSG4 EMP3 CA9 ADHFE1 ETNPPL IPMK KLHL28 RNF32 UBE2C ZBTB33 TECTA DISP3 WDR90 ZNF239 PNPO RPS12 PCDH19 SAXO4 LSAMP CCT6B RSPH14 MMP15 USP51 GAL3ST2 YOD1 FSCN2 GLI4 COQ2 ATG2A C21orf58 SLC2A6 PDCD5 BDH1 ZNF320 FANCB DIRAS3 SYNC SHISA4 MPV17L2 STON1 B3GNT5 AP5Z1 TRIQK ZNF75A CYB5R2 RASD1 TMEM250 KRTAP21-2 RIMBP3 PGBD4 ADGRG1 GABBR2 HEY2 RIMS2 NR5A1 SPHK2 FLACC1 KDELR3 OVGP1 SNX19 MTHFR MEPCE DOLK INSIG1 C1orf54 PDGFA NME5 RND1 SLC16A6 BBS12 SYNDIG1L NPW OSTN FOSL2 REX1BD B3GALT6 PRR29 CDPF1 ADM2 ROS1 JOSD1 NYAP1 VSTM2L FJX1 TRIP10 FBXO5 RPS24 RPL24 TUBA8 ABHD15 CCDC121 HAPLN2 LCA5L KLRD1 SPIRE2 EIF5A2 FOS CD247 NPEPL1 CCDC142 RAB33B TRADD PTCH2 TMEM232 IL11 FBXW10B AMDHD2 CCDC85B PYGM DHH KLRG1 TMEM39A

Column: Table7.XLS-Supplementary_Information_Table-Target-mRNA; Table7.XLS-Supplementary_Information_Table-Symbol-mRNA
Caption: networks were established: one for circRNA-miRNA-mRNA interactions and another for ncRNA-miRNA-mRNA interactions (Tables S6, **S7**)  ceRNA network (ncRNA)  Click here for additional data file
Genes (98): TMBIM1 TMEM92 FIBCD1 MUC5AC MYCN SLC2A14 DISP2 C1QL4 STX1B HES2 CYP4F3 VXN LOXL2 SFN SMIM24 JUN PDE2A DKK1 CYRIA RAB38 PLXNC1 SIK1 TMIE SPTBN4 SCN2B KCNH2 CDHR4 RET SLC7A5 CLCNKB IL6R CLDN18 FBXL16 KCNJ10 LBH FAM131B SUSD4 TGFA STC1 PGA5 NACAD PPM1J TOR4A TMEM132B IZUMO4 CD44 TSPAN11 FOSL2 ACHE ATP1B2 NDRG1 NDRG4 C6orf141 NUTM2A CDH22 FOXQ1 ATP4A SLITRK6 AMIGO3 THSD7A MUC6 IL21R SHISA2 BHLHE41 RHOB DERL3 L1CAM RSPO2 MUC3A ITGAM SESN2 SARDH NGFR SLC8A2 B3GAT1 LYZ CPA4 C7 H2AC15 ACVRL1 PGA3 NRG4 C9orf152 PALMD COX6B2 SLC2A3 PIGR ZBED3 ADAMTS16 FCGR2A ENO2 MMP2 DEPP1 TRPV3 LMCD1 HMGCS1 CTSE PTGES

Column: Table6.XLS-Supplementary_Information_Table-GeneName-circRNA
Caption: ceRNA networks were established: one for circRNA-miRNA-mRNA interactions and another for ncRNA-miRNA-mRNA interactions (Tables **S6**)  ceRNA network (circRNA)  Click here for additional data file
Genes (35): REPS1 CCNB1 FAM120A TULP4 KPNB1 ZNF215 RAD18 SMARCA5 SERGEF HNRNPU CCSER2 AKT3 EMC2 STAG1 BPTF SATB2 FANCL ACACA TMEM181 ZNF536 ZNF516 UBAP2 CCNI ZNF638 EYA4 SYNE1 SRPK1 FAT1 RAPGEF5 PRPSAP2 PDCD11 ARHGAP12 CHSY1 ZNF483 IMMP2L

Column: Table6.XLS-Supplementary_Information_Table-Target-mRNA; Table6.XLS-Supplementary_Information_Table-Symbol-mRNA
Caption: ceRNA networks were established: one for circRNA-miRNA-mRNA interactions and another for ncRNA-miRNA-mRNA interactions (Tables **S6**)  ceRNA network (circRNA)  Click here for additional data file
Genes (88): RSPO2 DERL3 NGFR NDRG4 TMIE IZUMO4 PGA3 TRPV3 SLC2A3 CPA4 SLC2A14 C1QL4 ADAMTS16 FBXL16 MYCN DISP2 THSD7A FOXQ1 FOSL2 VXN NDRG1 ACVRL1 TSPAN11 PPP2R2C SARDH PPM1J TMEM92 IL6R ATP4A MUC6 LYZ SLC8A2 NACAD CDH22 COX6B2 SLITRK6 STX1B NRG4 TGFA SHISA2 AMIGO3 LMCD1 C7 PTGES EMP3 JUN SMIM24 CYRIA HMGCS1 IL21R KCNH2 CD44 PGA5 B3GAT1 PIGR SLC7A5 ITGAM C9orf152 ATP1B2 DKK1 MUC3A SFN KCNJ10 HES2 SUSD4 TMBIM1 FAM131B SCN2B SIK1 STC1 PLXNC1 RHOB FCGR2A CYP4F3 MMP2 SPTBN4 L1CAM LBH LOXL2 CLDN18 FIBCD1 C6orf141 PDE2A MUC5AC PALMD CTSE RAB38 ACHE

Column: Table2.XLS-circRNA_24hvs0h-GeneName
Caption: Differentially expressed circular RNAs  Click here for additional data file
Genes (21): UBAP2 HNRNPU HERC4 STAG2 PSD3 TBCK RAPGEF5 SAMD4A BIVM-ERCC5 CCT4 ERCC6L2 CCNI NME2 ZBTB40 APLF PRKD3 PPHLN1 STAG1 VPS13C AKT3 SATB2

Column: Table2.XLS-circRNA_48hvs0h-GeneName
Caption: Differentially expressed circular RNAs  Click here for additional data file
Genes (52): TULP4 SMARCA5 SRPK1 STK39 PCLO NDUFS4 PHKB BUB1B DHTKD1 PYGL AKT3 RPN2 COG2 CLASP2 COP1 TENT4A EPRS1 TBC1D4 ENPP1 MAN1A2 BARD1 IMMP2L WDR41 ZNF483 RICTOR HNRNPA2B1 PRPSAP2 GIGYF2 ATP1A1 KPNB1 ARHGEF26 ZNF638 NF2 SMC1A MTR RANBP17 CCT3 CHSY1 BOC RBL1 MARK1 CSE1L CSDE1 HNRNPU RAD18 EYA4 TSN RAB23 EMC2 PRPF40A FOXJ3 TMEFF1

Column: Table2.XLS-circRNA_72hvs0h-GeneName
Caption: Differentially expressed circular RNAs  Click here for additional data file
Genes (29): UBR5 PDE3B VKORC1 SEC22A ZNF483 CSE1L SMARCA5 ACLY BACH1 ZNF215 ZNF638 AKT3 PYGL WDR41 FOXJ3 REPS1 FAM120A PICALM RAB7A NMRAL1 EIF4G3 HNRNPU TBCEL PRPSAP2 PSD3 VWA8 VPS13C PDCD11 ZNF516

Column: Table2.XLS-circRNA_96hvs0h-GeneName
Caption: Differentially expressed circular RNAs  Click here for additional data file
Genes (113): BCAS3 GRHPR DNAH14 ZNF215 SMC1A UBR5 MTDH IMMP2L ARHGEF7 SFMBT1 EYA4 DHTKD1 XPO1 LRPPRC CPSF6 CCDC91 COG2 STAG1 ASH1L VMP1 SEC22A SCAP SRBD1 PRR14L PRRC2C PRPSAP2 MIER1 BOC VPS13C CLASP2 FKBP11 PRPF40A NUCB1 SMARCA5 DISC1 SATB1 SPAG9 EPRS1 SCFD1 KPNB1 CEP72 PAPOLA SCAF8 GIGYF2 SACM1L PSMB5 RAPGEF5 VWA8 CEP350 NELFB ORC2 PSMB1 EFTUD2 SLC45A4 HERC3 PDCD11 MTO1 ELP1 SUCO AP3B1 SHQ1 CSPP1 TBC1D4 CLASP1 STAG2 ZNF516 CCT4 PICALM RAD18 PKN2 WDR41 CEP192 ARID1B QTMAN KATNA1 NOP56 WDR27 SENP6 PARPBP CERS6 SMARCC1 TENT4A UGT8 ZNF483 GCLM RNF216 NCOA1 DDX17 GALK2 PRELID2 KTN1 KLHL8 FLVCR1 DACH1 PPWD1 TULP4 SMG1 SYNE1 HIPK2 SPIDR TCFL5 AKT3 NCOR2 USP28 DMXL2 ZNF638 AGTPBP1 TULP3 NMRAL1 PYGL BRWD1 ZCCHC2 CDK11A

Column: Table5.XLS-down-GeneName
Caption: selected to identify key genes throughout the viral life cycle (Figure 4 and Table **S5**)  Choosen genes for co-expression network and ceRNA analysis  Click here for additional data file
Genes (39): ZNF516 SEC22A ETNK1 UBR5 QKI HNRNPU AKT3 MAP3K5 VWA8 ENPP1 CHSY1 IMMP2L RAB23 SYNE1 EYA4 VKORC1 FOXJ3 ZNF483 SATB1 SRPK1 COP1 RAD18 SMARCA5 NFAT5 TOP2A GIGYF2 EMC2 PDE3B KPNB1 COG2 ACACA TENT4A PDCD11 XPO1 PRPSAP2 USP34 PYGL ZNF638 EPRS1

Column: Table5.XLS-up-CircId; Table5.XLS-up-Symbol
Caption: selected to identify key genes throughout the viral life cycle (Figure 4 and Table **S5**)  Choosen genes for co-expression network and ceRNA analysis  Click here for additional data file
Genes (219): ACHE LOC102724474 ACSM3 ODAD3 ADGRG2 IL6R SRPX ENO1 SPTBN4 CRABP2 PDE2A MAB21L1 BMP10 NOD2 COX6B2 KCNJ10 ELFN1 MEOX1 GRIN1 KCNS3 PPM1N IER3 PGA3 SH2D5 ATP4A HLA-DRB5 RIMBP3 BHLHE41 RUNX1 ST8SIA4 IGH CRACR2B FCGR2A DENND1C SLC2A3 GKN2 INSM2 KCNH2 LBH IGFBP4 SLC35D3 PROS1 ITGB3 FOSL2 JCHAIN ENO2 RHOB CD44 LIPF EMP3 PPFIA4 SFN MUC3A TMSB15A CLCNKB MRPS28 CYRIA MAP1LC3C SIK1 NDRG1 PTGES ADAMTS16 MUC5AC CYP4F3 SPINK2 FBXL16 MTUS2 MYH7 GBE1 TMEM139 PDE3A CDHR4 B3GAT1 KCNK2 TRIM21 INSIG1 IGK L1CAM ANK1 MUC6 IL1R1 GLIPR1 CLDN18 FNDC5 TMEM92 TMBIM1 ICAM5 ACTC1 SLC8A2 YPEL4 DCHS2 BST2 CHST2 CFAP45 RSPO2 ATP8B3 HPGD FBXO24 PIGR JUN OPRD1 PDGFA TNC WNT11 C1QL4 TIPE3 PDE10A FAM131B ITGAM MYH6 LYZ PGC CFAP92 ISM2 FCRLB SLCO3A1 RIPOR2 GLS2 MYCN PPM1J SUSD4 HES2 OSMR EFEMP1 ACAN NEDD9 DLK2 MT1F HLA-DRA MT2A PPP2R2C CTSE LMCD1 RET PCK1 MT1X NGFR LOXL2 PLXNC1 SMIM24 TGFA HSPA1B GPR50 SEMA4G BNIP3 IDI1 HLA-DRB1 ERAP2 IGSF21 DKK1 RAB38 EMILIN1 ZCCHC12 ATG9B DEPP1 ADAMTS1 SNRPF ACVRL1 SLC2A14 NDRG4 BMP6 KCTD12 VSTM2B REG1A CXCR4 APOBEC3B FOXQ1 CPA4 TKTL1 CRLF1 B3GNT3 TRPV3 TUBA4A NPPA CDC42BPG TRIM58 HSPA1A SARDH WT1 C7 ISM1 LDHA SMIM43 SPAAR GKN1 SHISA2 CLU SLC66A3 GPER1 STC1 FXYD6-FXYD2 C9orf152 NAT2 ZNF676 JAK3 STX1B FIBCD1 TRIM7 PLEKHA4 NTRK2 GABRQ NRN1 S100A4 HMGCS1 NACAD CD82 TRPC4 PGA5 MMP2 AGR2 NEFM ZNF208 KDR OLFML2B C6orf141 ATP1B2 CACNA1G SLC27A3 KCND3

Column: Table5.XLS-up-GeneName
Caption: selected to identify key genes throughout the viral life cycle (Figure 4 and Table **S5**)  Choosen genes for co-expression network and ceRNA analysis  Click here for additional data file
Genes (33): TIAL1 RAPGEF5 RTN4 CCSER2 WDR41 CAPRIN1 SLC38A1 ACLY ARHGAP12 ZNF215 SERGEF FAT1 CCT4 BPTF ZNF536 KPNB1 STAG1 REPS1 TMEM181 CCNB1 FAM120A FANCL CCNI ATRNL1 DTL INTS13 PSD3 UBAP2 SATB2 RAB7A TULP4 PICALM CSE1L
